Paper: PMC10298313
Gene lists read by software from the paper's tables and supplementary files (Rummagene). Names were converted to human gene symbols, whatever the organism studied; row order is not kept.

Column: genes-14-01243.pdf-0-Unnamed_0
Genes (8): STAT1, CCND1, MYH10, MYH11, VEGFA, IGF1, GAPDH, APP
